Paper: PMC9804763
Source: Rummagene, which extracts columns of genes from supplementary tables. Genes are given as human symbols even where the study used another organism, and not in the table's order.

Column: EXD-31-1764-s001.docx-0-Specificity
Caption: (Catalogue # S26, Millipore) and incubated overnight at 4°C with the primary antibodies (Table **S1**)  Appendix S1  Click here for additional data file
Genes (8): CD4, CD8A, CEACAM8, CXCR3, IFNG, IL17A, MPO, NCAM1
